Source: Rummagene, which extracts columns of genes from supplementary tables. Genes are given as human symbols even where the study used another organism, and not in the table's order.

Genes (97): NUMA1, FGFR3, DICER1, GDNF, ADGRA2, PRKDC, MYH9, FGFR2, MYH11, TET1, NUP98, EPHB1, CIC, ACVR2A, NFKB2, JAK3, TCF3, PMS1, PDGFRA, CMPK1, DNMT3A, SOCS1, TP53, AKAP9, EPHA7, FZR1, FOXO1, KMT2A, UBR5, MSH6, MAP2K2, HSP90AA1, ESR1, FN1, PKHD1, MAGI1, EGFR, NSD1, CDK8, RALGDS, BRD3, SMARCA4, IGF1R, TCF12, BRIP1, ALK, KNL1, SMARCB1, NOTCH1, USP9X, MDM4, KDM6A, KMT2C, TAF1L, KEAP1, FOXO3, NF2, KMT2D, JAK2, PIK3CG, KAT6B, GUCY1A2, ATRX, SEPTIN9, CRBN, PGAP3, TSHR, SOX11, NUP214, JAK1, CDKN2A, FANCD2, ERCC2, CYP2D6, ZNF521, NF1, ADAMTS20, PLCG1, TLR4, FANCA, PIK3CD, AXL, WAS, WRN, PAX7, EPHA3, EP400, ERCC1, HIF1A, XPC, PTPRT, STK11, SYNE1, TRIP11, MLLT10, IRS2, MN1
Column: Supplementary_Data2.xlsx-173-Unnamed_13
Caption: tumor sample of >100; and iii allele frequency in the tumor sample of >0.05 (**Table SIV**)  Supporting Data

Genes (26): JAK2, NOTCH1, PKHD1, DNMT3A, RALGDS, KAT6B, MLLT10, KMT2D, UBR5, TAF1L, CDKN2A, AXL, TRIP11, TLR4, SYNE1, EPHA7, KNL1, KMT2A, SEPTIN9, TP53, IRS2, CRBN, STK11, KDM6A, EP400, FOXO3
Column: Supplementary_Data2.xlsx-３３-Unnamed_13
Caption: tumor sample of >100; and iii allele frequency in the tumor sample of >0.05 (**Table SIV**)  Supporting Data

Genes (19): SEPTIN9, JAK2, TLR4, EP400, KNL1, TAF1L, KMT2D, NOTCH1, PKHD1, RALGDS, TP53, SYNE1, KDM6A, EPHA7, STK11, DNMT3A, CDKN2A, TRIP11, UBR5
Column: Supplementary_Data2.xlsx-２５-Unnamed_13
Caption: tumor sample of >100; and iii allele frequency in the tumor sample of >0.05 (**Table SIV**)  Supporting Data

Genes (9): UBR5, DNMT3A, TP53, TLR4, KMT2D, PKHD1, KNL1, STK11, EP400
Column: Supplementary_Data2.xlsx-９-Unnamed_13
Caption: tumor sample of >100; and iii allele frequency in the tumor sample of >0.05 (**Table SIV**)  Supporting Data

Paper: PMC8630812
